Paper: PMC7071381
Gene lists read by software from the paper's tables and supplementary files (Rummagene). Names were converted to human gene symbols, whatever the organism studied; row order is not kept.

Column: sensors-20-00965.nxml--Target
Caption: were previously reported to be expressed in the surface of exosomes, as shown in **Table 2**  Description of the biomarkers selected in this workCD9CD63CD81CD24CD44CD54 (ICAM-1, Intercellular Adhesion Molecule 1)CD326 (Epithelial cell adhesion molecule (EpCAM)CD340 (HER2/erbB2, tyrosine kinase cell surface receptor HER2, oncogene ERBB2)
Genes (6): CD81, ICAM1, ERBB2, CD63, CD9, CD24

Column: sensors-20-00965.nxml--Biomarker
Genes (5): CD44, CD24, CD63, CD81, CD9
